Paper: PMC7937642
Source: Rummagene, which extracts columns of genes from supplementary tables. Genes are given as human symbols even where the study used another organism, and not in the table's order.

Column: fped-09-624798.nxml--Gene
Caption: 2.669–11.74, rs6094136 in RPN2 (padjusted = 0.04755, OR = 10.08, 95% CI; 3.385–30.01) genes (**Table 2**)  Comparison of the frequency of SNPs in patients with KD disease (n = 119) and control groups (n = 6,071)NCSKIF25PTPRJSPECC1LRPN2RHBDD1SHANK2OR13C4Near MICBLOC105373791ENPP6EPG5TMEM263SLC16A7
Genes (11): ENPP6, EPG5, KIF25, OR13C4, PTPRJ, RHBDD1, RPN2, SHANK2, SLC16A7, SPECC1L, TMEM263
